Paper: PMC11076992
Source: Rummagene, which extracts columns of genes from supplementary tables. Genes are given as human symbols even where the study used another organism, and not in the table's order.

Column: MOL2-18-1327-s001.docx-1-Gene_name
Genes (5): ACTB, ATF2, SOX6, TGFB2, WT1
